Gene lists read by software from the paper's tables and supplementary files (Rummagene). Names were converted to human gene symbols, whatever the organism studied; row order is not kept.

Genes (1141): A2M, AASDH, ABCD1, ABHD14B, ABHD16A, ABO, ACRBP, ACTA1, ACTC1, ACTN2, ADAM23, ADAMTS10, ADAMTS16, ADAMTS5, ADCY2, ADK, ADM, ADRA2A, ADRB2, ADTRP, AGPAT1, AGPAT3, AGT, AHNAK, AHNAK2, AIF1L, AKAP6, AKT1S1, AKT2, ALDH1A1, ALDH1B1, ALDH4A1, ALG10B, ALPL, ALS2, ALYREF, ANGPTL1, ANK2, ANKH, ANKRD1, ANKRD11, ANKRD12, ANKRD13C, ANKRD29, ANKRD30B, ANP32A, ANPEP, ANXA1, ANXA3, AOC3, AP1S1, AP2A1, AP3D1, APBB1IP, APCDD1, APOLD1, AQP1, AQP3, AREG, ARF3, ARG2, ARGLU1, ARHGAP11A, ARHGAP18, ARHGAP19, ARHGAP23, ARHGAP30, ARHGAP33, ARHGAP35, ARHGAP9, ARHGDIA, ARHGEF2, ARMC5, ARMC8, ARX, ASB5, ASPHD2, ASPM, ASPN, ATF5, ATL1, ATOH8, ATOSB, ATP13A2, ATP1A2, ATP2A2, ATP2B4, ATRX, ATXN1, ATXN2L, ATXN7, ATXN7L3B, B3GALT2, B3GNT5, B4GALT1, B4GALT6, BAALC, BAG5, BAIAP2, BAIAP2L1, BBC3, BCL10, BCL2A1, BCL2L1, BCL2L11, BCL7A, BCLAF1, BDKRB1, BGN, BHMT2, BICC1, BID, BMP2, BOD1L1, BSG, C1orf54, C4orf46, C5orf24, CA12, CA2, CACNA1A, CACNA1C, CADM1, CALM3, CALR, CAMK4, CAPG, CASP2, CASQ2, CAV3, CAVIN2, CAVIN4, CBLB, CBX3, CCDC15, CCDC169, CCDC170, CCDC18, CCDC186, CCDC3, CCDC85A, CCDC88A, CCKAR, CCL20, CCN4, CCN5, CCN6, CCNB1, CCNE2, CD200, CD274, CD276, CD36, CD40, CD44, CD79A, CDA, CDC25C, CDC27, CDC42, CDC42BPA, CDC42BPB, CDC42EP1, CDC42SE2, CDH15, CDKAL1, CDKN1C, CDKN2A, CDKN2B, CEBPD, CELF2, CEMIP, CEMP1, CENPB, CENPH, CENPN, CENPO, CENPU, CEP135, CEP290, CEP350, CEP57, CERT1, CFB, CH25H, CHAC1, CHCHD10, CHD4, CHD9, CHPF, CHRNA1, CHRNB1, CHST1, CHTF18, CILP2, CIMAP1B, CIP2A, CKAP2L, CLDN5, CLEC11A, CLEC2B, CLIC4, CLIP1, CLIP3, CLPTM1, CLSTN2, CLSTN3, CNIH3, CNOT3, CNTLN, CNTN1, CNTROB, COBLL1, COL10A1, COL12A1, COL14A1, COL1A1, COL26A1, COL5A3, COL6A1, COL8A1, COLEC12, COMP, COPA, COPG2, COXFA4L3, CPA4, CPEB4, CPNE3, CPSF6, CPXM2, CREB3L1, CREM, CSGALNACT1, CTAG2, CTNNB1, CTSK, CTSZ, CTU2, CTXN1, CXCL16, CXCL6, CYB5R3, CYCS, CYRIA, DACH2, DACT3, DAPK3, DBN1, DCAF16, DCC, DCHS1, DCLK1, DCLK2, DCTN1, DDA1, DDAH1, DDX10, DDX3X, DDX54, DDX6, DES, DGKZ, DHFR, DHTKD1, DHX30, DLEC1, DLGAP4, DLL1, DLX1, DLX2, DLX6, DMBT1, DMPK, DNA2, DNAJB4, DNAJC17, DNAJC21, DNAJC7, DOCK9, DOK4, DOK7, DPF3, DPP9, DSG2, DTNA, DTX4, DYRK1B, E2F7, EBF4, ECE1, EDIL3, EEA1, EFHC2, EFHD1, EFNA5, EFNB3, EGFR, EHBP1L1, EHD2, EID2B, EIF5B, ELAVL3, EMCN, EMP1, ENC1, ENG, ENO3, ENPP1, ENPP2, ENPP4, ENTPD3, ENTREP3, EP400, EPB41L1, EPHB1, EPN1, EPSTI1, ERAP2, ERBB3, ERC1, ERFE, ERG, ESCO1, ESCO2, ESF1, ESR1, ETNK1, EVA1C, EVI5, EWSR1, EXOC3, EYA2, EYA4, F13A1, F3, FAHD1, FAM111B, FAM171B, FAM20A, FASN, FBLIM1, FBRS, FBXL17, FBXL22, FBXO5, FBXW11, FGD4, FGF13, FGF18, FGF2, FGF7, FGFR1, FGFRL1, FGL2, FILIP1L, FKBP10, FKBP1A, FKBP8, FLCN, FN1, FOLR1, FOSL1, FOXC1, FOXC2, FOXL1, FOXO1, FOXQ1, FRAS1, FRMD3, FRY, FRZB, FSCN1, FSTL1, FUS, G2E3, GABBR2, GABRB1, GALNT1, GALNT7, GALNT9, GAP43, GAREM1, GASK1B, GATA2, GATM, GINS1, GLS, GLYR1, GM2A, GNAQ, GNAS, GNG12, GOPC, GP1BB, GPC1, GPC4, GPM6B, GPNMB, GPR137C, GPR158, GPSM2, GREM2, GRIA3, GRIK2, GRINA, GRPEL2, GSTT2, GYS1, H2AC11, H2AX, H3C6, H6PD, HAS3, HAUS6, HCLS1, HECTD1, HELLS, HEYL, HGF, HIC1, HKDC1, HLA-DMA, HLA-DRA, HMCN1, HMGA1, HMGA2, HMGB1, HMGB3, HNRNPUL1, HNRNPUL2, HOXA3, HOXB8, HOXD11, HP1BP3, HPS3, HS2ST1, HSD17B6, HSF1, HSPB3, HSPB6, HSPG2, HTR1F, ID1, IGF1, IGF2BP3, IGFALS, IGFBP2, IGFBP5, IGFBPL1, IGSF8, IKBKB, IL1R1, IL1RAP, IL20RB, IL27RA, IL6ST, IL7, ILF3, ING3, INO80B, INO80E, INPP5A, INSC, IQGAP1, ISL2, ISM1, ISYNA1, ITCH, ITGA3, ITGA8, ITGB1BP2, ITGB6, ITGB8, ITGBL1, ITIH5, ITPRIPL2, JAG1, JAK1, JAM2, JAM3, JCAD, JCHAIN, JOSD2, JPH1, JPH2, JSRP1, JUND, KANK2, KBTBD8, KCMF1, KCNF1, KCNJ15, KCNJ8, KCNK1, KCNK2, KCNMA1, KCNMB4, KCNQ4, KCNQ5, KCTD4, KDELR1, KDM5C, KIAA1217, KIF13A, KIF18A, KIF21A, KLF5, KLHL29, KLHL41, KLK15, KMT2C, KNL1, KPNA4, KRT13, KRT23, KRT33A, KYNU, L1CAM, LACC1, LACTB2, LAMA2, LAMA3, LAMA4, LAMP1, LAMP5, LARP1, LARP1B, LDB2, LEF1, LGR4, LHX2, LIAS, LIMK1, LIMS1, LIN7A, LIPG, LMF1, LMNB1, LMO2, LMO4, LOC389831, LOX, LPXN, LRATD1, LRCH4, LRRC15, LRRC8C, LRRN1, LSAMP, LSM14B, LTAP1, LTBP1, LTBP2, LTK, LTN1, LUC7L3, LURAP1L, LUZP1, LY6E, LYN, LYPD1, MAB21L2, MACO1, MAD1L1, MALL, MAMDC2, MANSC1, MAP1S, MAP3K7CL, MAP4, MAP4K5, MAPK8IP2, MAPRE3, MARK2, MATN2, MAZ, MBOAT7, MBP, MCL1, MCM10, MCM4, MCTP2, MDFIC, MED18, MED26, MEF2A, MEF2C, MEGF10, MET, METRN, MEX3D, MFAP2, MFAP3L, MFGE8, MGAT4B, MICAL2, MIS18A, MIS18BP1, MIX23, MKNK2, MKX, MMP13, MMP14, MMP25, MND1, MOB3A, MPHOSPH9, MPP7, MPRIP, MRPL2, MRPL43, MSI2, MSL2, MSTN, MSX1, MTA1, MTAP, MTFR2, MTHFD2L, MTMR1, MUC5AC, MUSK, MX2, MYADM, MYBBP1A, MYEF2, MYF5, MYH1, MYH14, MYH2, MYH3, MYH8, MYL1, MYL11, MYL2, MYL4, MYL9, MYO10, MYO18B, MYO5B, MYO6, MYOD1, MYOZ2, NAA15, NALCN, NAPA, NASP, NCAM1, NCEH1, NCLN, NCOR2, NDNF, NDP, NDUFS1, NEB, NECTIN2, NEGR1, NEK10, NEK2, NFAT5, NFATC4, NFKB2, NHERF2, NHS, NHSL1, NIPBL, NLK, NPAS1, NPDC1, NPEPL1, NPM3, NPR3, NPTX1, NR2F6, NRG1, NRK, NRP2, NRXN2, NSD2, NTNG1, NUCB1, NUP160, NUP50, NUP58, NUSAP1, OGFOD1, OGN, OIP5, OLFML2A, OMD, OSBPL5, OSBPL8, OSGIN1, OSR1, OXTR, P3H2, PABPN1, PAG1, PAK2, PALMD, PAQR5, PARVB, PAX7, PBK, PBX2, PCDH9, PCDHB16, PCDHGA3, PCDHGC3, PCGF2, PCIF1, PCM1, PCOLCE, PDE1C, PDE4A, PDE4B, PDE4DIP, PDE5A, PDE7B, PDGFA, PDGFD, PDGFRA, PDLIM3, PDLIM5, PDLIM7, PEA15, PEX13, PGBD3, PHACTR2, PHF3, PHLDA1, PIGW, PITPNC1, PITX1, PITX2, PKD1, PKDCC, PKIA, PKM, PKNOX2, PLAAT3, PLAT, PLAU, PLAUR, PLD5, PLEC, PLEKHA5, PLK4, PLN, PLPP4, PLXDC1, PLXNA3, PMAIP1, PNMA8A, PNPLA2, PNPLA6, POLE2, POLG, POLR1F, PPDPF, PPFIBP1, PPID, PPIG, PPP1R11, PPP1R12B, PPP1R16A, PPP1R3F, PPP1R9B, PPP2R1A, PPP3R1, PRIM1, PRKAA2, PRKCA, PRKCE, PRKCSH, PRKD2, PRODH2, PRPF39, PRPS1, PRR14, PRR7, PRRC2A, PRRC2C, PRRX1, PRRX2, PRSS35, PRTFDC1, PRXL2A, PSG1, PSG4, PSG5, PSG6, PSG7, PSG9, PSMD11, PSMD7, PTAFR, PTBP1, PTBP2, PTCRA, PTGDS, PTGER2, PTGER3, PTMA, PTMS, PTOV1, PTPN22, PTPRB, PTPRO, PTPRS, PVR, PWWP2A, PWWP2B, PXN, QKI, QPCT, QTMAN, RAB11B, RAB12, RAB27B, RAB2A, RAB30, RAB38, RAB3B, RAB5C, RAB6A, RAC2, RAD51AP1, RADX, RAMP1, RANBP3, RAPSN, RARA, RARB, RARG, RARRES2, RASEF, RASL10B, RASSF8, RAVER1, RBL1, RBM14, RBM20, RBM25, RBM3, RBM47, REEP1, RELA, RELN, REXO1, RFWD3, RGS2, RHBDF2, RHOB, RHOD, RHPN1, RIF1, RIMS3, RIPOR2, RNF144A, RPP25, RPUSD3, RRP15, RSF1, RSRC1, RTF2, RUFY2, SART3, SBNO1, SBNO2, SBSN, SCAF1, SCAMP4, SCARF2, SCG2, SCIN, SCN5A, SCN9A, SCNN1A, SCT, SDC3, SDC4, SEC14L2, SEMA3A, SEMA5A, SERAC1, SERINC2, SERPINB2, SERPINB3, SERPINB4, SERPINE1, SERPINE2, SERPINI1, SETBP1, SETD2, SFTPC, SFXN3, SGCA, SGO2, SH3GLB2, SH3RF2, SHC1, SHC3, SHCBP1, SHISA4, SHISAL1, SHOX, SHOX2, SHROOM1, SHROOM2, SIPA1L2, SIRPA, SIX5, SLC16A3, SLC16A6, SLC16A7, SLC22A7, SLC2A4RG, SLC35F2, SLC38A10, SLC39A13, SLC39A8, SLC40A1, SLC43A3, SLC4A8, SLC6A8, SLC7A1, SLC7A2, SLC7A8, SLC8A1, SLIT2, SMAD3, SMAD6, SMAD9, SMARCC1, SMC2, SMC3, SMPX, SNAP25, SNCA, SNCAIP, SNPH, SNRNP40, SNRPN, SNX19, SOCS3, SOCS5, SOCS6, SORBS1, SORBS3, SOX11, SOX4, SOX8, SOX9, SPARCL1, SPC24, SPG7, SPIDR, SPON1, SPRED2, SPRY2, SRC, SREK1, SRL, SSBP3, SSC5D, SSX2IP, ST6GAL2, ST8SIA2, ST8SIA4, STAT2, STAT4, STEAP1, STEAP2, STIL, STK11, STMN2, STRAP, STXBP6, STYX, SUDS3, SUGCT, SULT1A1, SUPT6H, SVEP1, SYDE1, SYNDIG1, SYNGR2, SYNJ2, SYNJ2BP, SYNPO2, TAC4, TAF15, TAF9B, TAFA5, TAOK2, TAPBP, TARDBP, TBC1D17, TBC1D8B, TBXA2R, TCAP, TCF15, TCF7, TEAD2, TENT5A, TENT5C, TFAM, TFAP2A, TFE3, TFRC, TGFB1, TGFB2, TGFBR3, TGM2, TGS1, THAP6, THBS1, THRAP3, THRB, TIMP3, TLCD3B, TLE4, TLN1, TMA16, TMEFF2, TMEM100, TMEM151B, TMEM158, TMEM200B, TMEM259, TMEM35A, TMEM37, TMEM64, TMEM65, TMEM68, TMEM87A, TMSB15A, TMT1B, TMTC1, TMTC3, TNFAIP2, TNFRSF19, TNFRSF21, TNFRSF25, TNFSF11, TNFSF4, TNNC1, TNNC2, TNNI1, TNNT1, TNNT2, TNNT3, TNPO2, TNRC18, TOMM22, TONSL, TOP1, TOX, TP53, TPM2, TRAPPC1, TRAPPC13, TRHDE, TRIM72, TRIM8, TRMT13, TRPS1, TSHZ2, TSLIG3B, TTC3, TTC32, TTN, TUT1, TXNDC16, U2AF2, UBA1, UBE2QL1, UBIAD1, UBN1, UBXN4, UHRF1, ULBP2, UNK, USP13, USP16, USP9X, UTP20, VAC14, VAMP8, VASH2, VEGFA, VGLL2, VMO1, WASF2, WASL, WBP2, WDHD1, WDR76, WIZ, WNK1, WNK4, WNT16, WNT5B, WWC1, WWOX, XAB2, XIRP1, XYLT1, XYLT2, YBX3, YTHDC1, YTHDC2, YWHAE, ZBED1, ZBTB20, ZBTB24, ZBTB45, ZC3H12C, ZDBF2, ZDHHC2, ZEB1, ZFP36L2, ZFP91, ZFR, ZMAT3, ZMIZ2, ZMYM5, ZNF107, ZNF280D, ZNF326, ZNF580, ZNF687, ZNF703, ZNF704, ZNF738, ZNF883, ZSCAN31, ZSWIM8, ZYX
Column: mmc2.xlsx-Sheet1-Unnamed_1
Caption: widely used “minimum” surface phenotype. ANOVA-based supervised analysis selected 1,614 class-specific, differentially expressed genes (**Table S1**)  Table S1. Over- and Under-represented Genes in BM, MU, PE, and CB Cells as Computed by Supervised Analysis

Genes (60): ACHE, ADAMTS4, AEBP1, ANKH, ANXA2, BMP1, BMP4, BMPR1B, CASR, CLEC3A, COL10A1, COL11A1, COL12A1, COL19A1, COL1A2, COL9A2, COMP, DLX5, DLX6, DSCAML1, EBP, EXT1, EXT2, FBN1, FGFR1, GDF10, GHR, GHRHR, GLI2, IGF1, IGF2, IGFBP4, INHBA, KIAA1217, LECT2, MATN3, MGP, MSX2, NF1, NPR3, PAPSS2, PAX1, POSTN, PRELP, PTH, RPS6KA3, RUNX2, SHOX, SHOX2, SMN1, SPARC, SRGN, SUFU, TBX1, TLL1, TNFRSF11B, TRAPPC2, TRPS1, TWIST1, TWIST2
Column: mmc5.xlsx-Sheet1-Unnamed_0
Caption: MU. However, a number of genes enriched in BM and PE cells was identified (**Table S4**)  Table S4. Genes Over-represented in BM and PE Cells

Paper: PMC4912436
